Source: Rummagene, which extracts columns of genes from supplementary tables. Genes are given as human symbols even where the study used another organism, and not in the table's order.

Genes (22): NABP1, PCK1, PTK2B, CNST, GLDC, FLRT3, MPZL3, LRP6, GOPC, PELI2, FGFR2, KCNK5, VEGFA, FAR1, PLPP3, PNCK, RIN2, YPEL2, MBD1, ZFYVE27, CCNY, DCAF8
Column: ijms-25-09886.nxml-Table_2-Gene_Name

Genes (55): LXN, SELENOP, LRIG1, DCAF8, CTSL, DPP3, DNAJC11, KLHL28, TRIB3, FUCA2, PTGES, YPEL2, SQSTM1, ALDH1A3, PRAP1, ERN1, GREM1, PPP1R15B, RAPGEFL1, EDIL3, MLXIPL, AFDN, CD63, GSTP1, KANSL1, F8A1, LRP6, CLIP1, CHD4, GBA1, MNMIP1, KLF7, PLA2G4C, AVL9, INHBA, ZNF488, PELI2, MSL1, DYNC1LI1, VEGFA, INSIG1, HPGD, GAN, SLC25A25, TMEM176A, GLDC, DNAJC3, CCNY, TM4SF20, TMEM176B, NOAZFP, NUCLEOLIN, CCL2, CLN8, APLF
Column: ijms-25-09886.nxml-Table_4-Gene_Name

Paper: PMC11431989
